Paper: PMC13781064
Gene lists read by software from the paper's tables and supplementary files (Rummagene). Names were converted to human gene symbols, whatever the organism studied; row order is not kept.

Column: mmc1.docx-0-Page
Genes (13): RPS13 RPS15 RPS16 RPS17 RPS18 RPS19 RPS20 RPS21 RPS23 RPS24 RPS25 RPS26 RPS5
